Gene lists read by software from the paper's tables and supplementary files (Rummagene). Names were converted to human gene symbols, whatever the organism studied; row order is not kept.

Genes (24): BMI1, CARF, CD274, COMMD1, CTNNB1, DNMT1, HMGA2, IL6R, JADE1, JAG1, MGME1, MGMT, NEK2, NOTCH1, NOTCH3, NUMB, PIK3CG, PPP1R12A, PTEN, SCD, SETDB1, SFRP2, SOX2, YAP1
Column: main.nxml--target_gene
Caption: regulator of the miRNA-regulated stemness described in this review. These miRNAs were listed in **Table 1**  Stemness associated miRNAs and their target genesARID3B and HMGA2HMGA2PTEN and p21PTENSOX2 and STAT3DKK3, SFRP1, GSK3β, RUNX3, and NUMBNEK2DNMT1JADE1NOTCH3NUMBOCT4, SOX2, and KLF4NANOG, OCT4, and SOX2NOTCH2 and RBPJIGF1R and PPFIBPPIK3CGSOX2JAG1, MAML2, and MAML3NOTCH1, TRIM2, PROX1, and NUMBBMI1COMMD1TGFβR2YAP1JAG1TET familySFRP2PXDH15IGF-1CARFMYPT1CTNNB1IL-6RNOTCH1, NOTCH2, and JAG1NOTCH1PTEN and FOXO1SCD1MGMTSETDB1RELA, Slug, and LncRNA XISTSMO and HES1PD-L1DDK1

Paper: PMC7848775
